Gene lists read by software from the paper's tables and supplementary files (Rummagene). Names were converted to human gene symbols, whatever the organism studied; row order is not kept.

Genes (30): FOXQ1 HSF2 STAT1 IRF2 FOXO3 MEF2A SOX9 CEBPB HLF FOXL1 MYOD1 TLX2 FOXD1 FOXI1 DDIT3 POU3F2 IRF7 PAX3 NFIL3 FOXJ2 FOXO1 FOXF2 CEBPA IKZF1 FOXC1 FOXO4 CCDC6 SRY SOX5 SOAT1
Column: 1471-2164-14-85.nxml--Unnamed_0
Caption: The antiparallel effects are evident at both early and late time points (Table 4). SP60012**5**  Kinases with common targets encoded by the EGF-, EphrinAs- and SP600125-regulated genesMAPK1SRCMAPK14EGFRINSRMAPK3JAK2ROCK1JAK1PTK2MAPK8PRKCQERBB2FYNJAK3IGF1RPRKCDCDK2CDC2

Genes (18): ERBB2 JAK1 PTK2 INSR FYN JAK2 ROCK1 MAPK8 MAPK14 IGF1R MAPK3 EGFR CDK2 MAPK1 SRC PRKCQ PRKCD JAK3
Column: 1471-2164-14-85.nxml--Kinase

Genes (797): TUBGCP4 CSF2RB THPO GRB7 NBAS HOXA5 BTRC REEP5 IFNG SRF SIRPB1 HLA-F UTRN CYP7A1 HIF1A IL2RB CRABP2 FCGR3A MARK2 IFNGR1 TBC1D30 EN2 IFI16 RYK LCAT IRAK3 GALNT3 PRKD3 TRPC4AP RXRB HGF CHI3L1 RABGGTA MORC3 HSP90AB1 UBE2B PMEL PKN2 TCF3 JAK1 RMND5A MTMR7 PLA2G2A RPL22 MUC1 MCM5 TAF5 EPHB4 NTRK3 MAP3K11 PGR ZSWIM8 UBA1 ID1 CTNND2 H2BC11 TIE1 CDK3 TCERG1 E2F5 CYP1A1 TRAF3IP3 SRP54 ARHGAP5 PLPPR4 HINT1 PSMB7 PTP4A2 IQCK CDK8 APEX2 PSMB2 DGKG IGHMBP2 COLEC10 KLF5 ITPKA PALS2 JPT2 UBE2G1 MYC RAC3 TFRC GTSE1 EPOR PTPN9 ENTPD2 LTK GNL1 POLD1 HIPK2 BRAF IGF1R CD19 NR2F1 NEFH TIMM44 CYP2C8 FAF2 MAP2K2 GSR MAP3K5 IL3 SLK PTTG1 TRAF5 NTRK2 CSPG5 POLR2H CYP19A1 MYL1 LEPROT TNFRSF25 FIG4 FKBP9 ERCC5 STAT4 ESR2 KDM6A FSHR GJA4 MYL6B FGF7 BTN3A3 SMURF1 NGF PPFIBP2 PRR4 HSPA8 TK1 RCC1 PLCG2 SEMA3A ACTB PGGT1B SPI1 IFNA21 DYRK4 POSTN RHBDD3 ABI2 GSTT2B SAG FRZB EIF2S3B PRKD1 MAPKAPK2 SPRY1 PRKCA WASF3 MAPK9 FASTKD2 SNRPB CCR1 HSD11B1 GPLD1 TBXT LGALS3 MAPK3 DLST PI4KB CHM LIMK1 AXL GATA1 ITGA1 CDK5 MADD NFX1 IGF2R GPR31 MME MAPK8 CYP2A6 SELPLG CCL17 PTPN21 PDK4 ANG XRCC4 GALNT1 RER1 RAB40B EDN2 GSK3B DICER1 PLXND1 STOML2 CSF1 FGFR2 ISG15 ACVR1B CYP4A11 CASP10 GSTM3 RFC2 LILRA1 CDA NPTX1 ADAM17 MTREX EIF4A2 CSF2 CYC1 ASCL2 PRKDC SPRED2 CDH15 TFEB PSMB4 DUSP2 TGFB2 PTPRE RAP1GAP CTSK TIMP1 EMP1 GAPDH CD44 HTATSF1 FHIT RHOA TNK2 RUNX3 COG5 RAD9A GHRH OAZ1 CXCR5 CEP68 TNFAIP6 IL7R MST1R EPS8 SYNJ1 TBX5 CARD10 HSPA1A RXRG PPP4R1 TWF1 DLAT DDR2 PIK3R1 SAT1 IL15 THBS1 MT3 SPTB MMRN1 CCRL2 SLC12A1 ICOSLG PCCA CXCR1 CBARP EPHA3 AK4 THBS4 PRKCH TMEM187 PRDM2 CYP2C18 VAT1 PIGH TYRO3 CTSC USP9X RPA2 CYP2C9 PPP2CB RAP1GDS1 TRA2B QSOX1 RPS6KA1 SLC20A1 TK2 SERPINB3 HLF PCDHB11 EXOSC7 PSMA2 MUC2 EIF2S1 HPS1 MAP3K3 CAMK4 PTPRM TAX1BP1 TSG101 LCK RASA1 TUB CSPG4 TAF11 DUSP9 FOLR3 MLANA SLC39A6 THBD COL11A2 DCAF8 STAT2 MTMR11 E2F1 STK17A LHFPL2 U2SURP MAP3K14 PHF20 PANK3 SMAD2 CCNG2 IL1R2 FRY ESRRG EML5 SEC23B TOP3A PSMA4 PIM1 MUC4 SH2D1A GSTA1 PRKAR1B SFTPD IFI6 SSR1 IGF2 SZRD1 ITK SCN7A EFNA3 MALL NEBL SMAD7 KDM5D NR1I3 NKX2-1 NOS2 PLCL1 CRYBA4 PTPN12 RARA CSF3 MAP3K13 THRA GUCA1A IL7 PARP1 RAB3GAP1 IRF2 GSTA2 ZNF862 ERF VHL MECOM FABP1 PDZD2 TERF1 TBC1D31 ESR1 IFIT5 PPP2R1A STMN2 MAP4K1 TOP1 CHST1 TCF20 PSMD8 SP1 FGF1 PIP PTPN14 DAD1 CXCR2 RBFOX2 AKAP8 RPS4Y1 PTPRZ1 MYT1 CYP4F2 DTYMK PF4 SEC62 GATA2 SST SCAPER KLF1 RAG1 PTPN4 NR2F6 BMI1 ILF2 TAF1C HECW1 KMT2A EPHB3 SMAD5 PTX3 EPB41L1 WWP1 PTGER4 CXCL8 PSMD9 INSIG1 CDKL1 TXK SRGN BCL6 FKBP8 F2RL2 BMP4 ABI1 LTA VDR PRKAR2A IER3 OTC CFHR3 IFNA7 LCE2B IL12RB1 DST PSMA3 WAS MSH6 POFUT2 LYN BAD TRAP1 YWHAE ERLIN1 IPCEF1 ODC1 ACKR5 KLC1 ITGB6 OCM SMAD3 BMP2 PTPRS GNA13 EBP CCR7 NF1 TTC28 MMP10 PAX7 LOXL2 TGFBI NDUFAF1 TCEA1 SMARCE1 STAT1 PPP1CC YWHAH CHP1 ARL2BP RIDA GLI2 PTPN2 DZIP3 DDB2 GAB1 CYP2D6 XPA CASP2 FLT3LG DUS4L CDK16 LGALS3BP IVNS1ABP RELA GRK5 APBB1 THY1 INPP1 GTF2B TNFRSF9 KRT33A CDC25B ACTG2 MCF2 PCNT GHRHR TRAF2 ZKSCAN1 GBX1 ZNF23 IFIT1 PAK2 AFG3L2 F11 ASNS RAD51C MAPK11 POLD2 NR4A3 SLC18A1 CDV3 IL1R1 FANCC EFNA5 SMAD1 RAB2A ABCA2 PSMB1 RARG PRUNE2 PTPRD DUSP1 RPL30 UBE2D1 UBE3A KCNMB1 FLT3 DES ARL2 DCHS1 SLC16A5 AP3S2 CTNNA1 ARHGEF1 CIB1 IFNB1 NRG1 IL9R MATK ARTN IGFBP1 RARRES1 ZNF76 TAFAZZIN EPHA1 CALM3 IK KAT2B TIMP2 CDC6 CYP2E1 IFRD1 TRPC1 EPHA2 SULT1A4 RPA1 RAB33A PRPF3 IL13RA2 POU6F1 MYBL1 DLGAP1 ELOC PLS1 C3orf62 OGA ITGB1BP1 SCGB1A1 TRIM28 BFSP1 LIG3 CGB3 PPP2R2A EIF4G1 CAPNS1 GTF3C1 ABL2 FPR1 TRIM66 MAP2K1 EDRF1 MBOAT7 COL21A1 PPP2R2B RAD1 CD4 IL3RA CRLF3 CLUL1 RBPMS PPP3CB BCR ZFC3H1 RABEPK NCAM1 GH1 MOS TTI1 PRLR CFLAR TAF4 SP140 INHBA POU2AF1 EDNRB ACYP2 CYP17A1 IL1B POLG MYB TUG1 ITGAE PSMC3IP FANCA DDR1 EMILIN1 UBA7 LMO4 BRD1 CANX MMP15 PKIA SLCO2A1 ERCC4 RGN CYP1A2 PTEN GYS2 PRKCB FGFR4 CYP2C19 PIK3CB WNT10B TRAPPC6A GJB1 SLC12A5 RPL39L SLA NFKBIA SERPING1 LPA IGFBP6 GYPC CYP3A4 PLAGL1 ADH6 GABRA3 RAB5B GOLGA4 PRDX1 PTGS2 SCEL APCS ABCB8 MAPT NRP2 CLEC4M BDNF GSTZ1 SLN PAX8 BRF1 RBM12 CREB5 SCGB2A2 ABRAXAS2 ITCH FLT1 IFITM2 PKP3 SLC20A2 FNTA FAS NUBP1 SGSM3 PIP5K1A SPEF1 STX16 AGFG2 ABCF3 PSMD12 RND2 XRCC2 IGFBP5 MC5R PTPRO RGL1 ACSL4 LIG1 SRPK1 SH3BP2 CYP11B1 NCAPD3 TRAF6 DHFR TXNDC9 ATOSB GSTM5 RHOC RAB40AL USO1 GRK4 PAX2 IDH3B PLK4 EIF2AK2 TERF2 CBX5 PAX3 RAD52 PABPC4 CRADD TYK2 NAGLU AKAP5 CBX6 GABRA2 CDC34 DMP1 CD300C THRB PRIM2 RBM14 SMG1 ABCC1 NFKB1 PSMD2 RAD54L ARID5B EPO MRE11 GIP PDGFA MAGI1 DAP3 IRAK1 ZFP36 NCK1 PCSK2 PLPP1 PRKG1 MYL5 STX6 HLA-DPA1 HIPK3 JAK2 IL18 NR2C1 OXT IL16 RFC4 RNF41 IFNAR1 MTMR9 CYP4F3 CDK6 CALU SNW1 GPD2 CEBPD CDK17 PTK6 CYP2B6 UBC PPP2R1B HIVEP1 TRMT1 PTH1R PCDHGB7 POU2F1 CNIH1 YWHAZ IST1 GRK6 IFFO1 PLCG1 SRPK2 IHH PSMD1 IL10RA BPI NR3C1 CEBPB ARHGEF16 PIAS3 CD22 RARB PPIE GLCE MOBP POFUT1 CDK18 TIMP3 SULT2A1 IL17A HSPA4 UNG BRCA1 UBE2S IFNA16 PSMD11 TMBIM6 NEK1 TAX1BP3 FADS2 RAB1A MEP1B
Column: 1471-2164-14-85-S1.xlsx-Regulated_genes-ENSG_ID
Caption: treatment in human epidermal keratinocytes. The regulated genes are listed in the Additional file **1**  Additional file 1: Table S1EGF regulated genes. Expression levels are given in Log2-transformed values. C denotes control, untreated, E the EGF-treated samples. Red colour identifies genes induced by EGF 2-fold or more, pink those induced 50% to 2-fold; bright green mark genes suppressed 2-fold or more, light green those suppressed 50% to 2-fold. We also show the maximum level of expression, and the maximum, minimum and average levels of regulation. In the second spreadsheet of the Additional file 1: Table S1 only the genes regulated at least 50% are listed, the unselected genes are not  Click here for file

Paper: PMC3608085
